Paper: PMC10229884
Gene lists read by software from the paper's tables and supplementary files (Rummagene). Names were converted to human gene symbols, whatever the organism studied; row order is not kept.

Column: fnagi-15-1171123.nxml--Unnamed_2
Caption: The putative sADAM10 substrates and the number of identified cleavage sites are shown in **Table 1**  Putative sADAM10 substratesADAMTSL2ADD3APPCALCBCDH2CELSR2CFL1CHGACHGBCLSTN1CLTCCRKCST3CTTNDBHDBN1DCHS1DPYSL2ENO1ENO2EWSR1FARP1FBLN2FXYD6GALGAPDHGARS1GDF10HDGFHGSHMGB2HSP90AA1HSP90AB1HSPA8KHDRBS1LGALS3BPMARCKSMENTMMP15PAK2PCSK1NPDCD6IPPPIAPPP2R1APRRT3QSOX1RACGAP1RHOARPS8RPSARTN4RUFY3SCG2SCG3SCG5SEPTIN2SOGA3SPAG9SPTBN1SRCSYMPKTLN1VGFWASF2YBX1
Genes (65): SYMPK, RPSA, HGS, SCG2, TLN1, PAK2, SCG3, DPYSL2, QSOX1, ADAMTSL2, GDF10, CELSR2, RACGAP1, RTN4, CFL1, SRC, GAPDH, ADD3, WASF2, CLTC, DBH, CRK, RHOA, RUFY3, APP, PRRT3, SEPTIN2, CTTN, PPP2R1A, DCHS1, YBX1, DBN1, EWSR1, HSPA8, ENO2, SPAG9, CST3, VGF, LGALS3BP, FXYD6, ENO1, HSP90AA1, HDGF, GAL, KHDRBS1, CALCB, CHGA, C1orf56, PDCD6IP, RPS8, CDH2, FBLN2, CHGB, FARP1, MARCKS, CLSTN1, PCSK1N, GARS1, HMGB2, SPTBN1, PPIA, MTCL3, MMP15, HSP90AB1, SCG5
